Gene lists read by software from the paper's tables and supplementary files (Rummagene). Names were converted to human gene symbols, whatever the organism studied; row order is not kept.

Genes (5): TSG101 G3BP2 MAGI1 ITCH DLG2
Column: 203_2024_Article_3832.nxml-Table_2-hProtein

Genes (12): G3BP2 FZR1 DLG2 TNKS2 TSG101 ITCH FBXW11 ERBIN SNX9 MAGI1 ZMYND11 MAP1LC3B
Column: 203_2024_Article_3832.nxml-Table_3-Human_Gene_Symbol

Genes (141): PDZD7 RBBP7 WDR70 RABGAP1 RPS6KA6 TBCE ARHGEF4 SAFB ARHGAP19 NCKIPSD PDZRN3 TBL2 ITSN1 TBCB AP3M1 WDR83 DNAAF10 CPSF6 EIF2AK4 WDR6 ARHGEF12 DCAF10 ZDHHC6 WDR89 EFHD1 AAK1 PIM2 STK38 ERBIN OBSCN SLC25A23 PDZK1 STK24 SNX9 MYLK2 NXF1 LIN7C WDR26 TNIK RBM15 THOC3 BTRC RAI14 SNTG1 ZNF106 FBXW11 GULP1 NEDD4L STK38L MAGI3 SIK3 SH3GLB2 MAGI1 SNTG2 MIA2 TBL1XR1 LRRK2 TNKS2 PRKD2 PARP4 PALS2 DCAF5 SMU1 WNK1 CORO1C VRK1 SH2D3A DCAF8 PRPF19 ITCH WDR12 FZR1 WWP1 SORBS1 HECW2 SH3GL1 PAK1IP1 ARHGAP21 MIA3 DCAF6 DOCK5 MELK ARHGEF6 SCYL1 RPS6KA2 RIMBP3 PREB DLG2 GRWD1 AAAS RADIL PKN2 MAST1 CLK4 SH3GL2 CDK12 FUT8 CDC42BPA WDR33 GNB4 DYRK1B RPS6KA1 PASK SH3GLB1 SNX27 PLK2 HNRNPAB MARK1 STRAP NONO STK11 TNPO3 SRPK3 CORO1B MAP1LC3B G3BP2 AP1M1 SRPK1 BIRC6 RACGAP1 PPP1R13B HERC1 IRF3 MAP3K14 NINL RBM42 MYO15B TSG101 SPEG PKP3 ASAP1 WDR3 GOPC PWP2 XPO5 TBK1 WDR77 TERF2 WDR18 LYST PBK
Column: 203_2024_3832_MOESM1_ESM.xlsx-ELMcDomain-Unnamed_8

Paper: PMC10858152
